Source: Rummagene, which extracts columns of genes from supplementary tables. Genes are given as human symbols even where the study used another organism, and not in the table's order.

Genes (1495): ABLIM1 ABLIM2 ABLIM3 ADNP ADNP2 AIRE AJUBA AMFR ANAPC11 ANKFY1 ANKIB1 ANKMY1 ANKMY2 ANKZF1 APEX2 APLF AR ARIH1 ARIH2 ARK2C ASH1L ASH2L ATMIN BARD1 BAZ1A BAZ1B BAZ2A BAZ2B BCL11A BCL11B BCL6 BCL6B BFAR BIRC2 BIRC3 BIRC7 BMI1 BNC1 BNC2 BPTF BRAP BRCA1 BRD1 BRPF1 BRPF3 BSN CAPN15 CASZ1 CBFA2T2 CBFA2T3 CBL CBLB CBLC CBLL1 CBLL2 CCNB1IP1 CGRRF1 CHAMP1 CHD3 CHD4 CHD5 CHFR CNBP CNOT4 COP1 CREBBP CRIP1 CRIP2 CRIP3 CSRP1 CSRP2 CSRP3 CTCF CTCFL CUL9 CXXC1 CXXC4 CXXC5 DBF4 DBF4B DCST1 DDX59 DEAF1 DIDO1 DMD DNLZ DNMT1 DPF1 DPF2 DPF3 DRP2 DTNA DTNB DTX1 DTX2 DTX3 DTX3L DTX4 DYTN DZIP3 E4F1 EEA1 EGLN1 EGR1 EGR2 EGR3 EGR4 EP300 ERI2 ESR1 ESR2 ESRRA ESRRB ESRRG EWSR1 FANCL FBLIM1 FBXL19 FEZF1 FEZF2 FGD1 FGD2 FGD3 FGD4 FGD5 FGD6 FHL1 FHL2 FHL3 FHL5 FIZ1 FLYWCH1 FUS FYCO1 G2E3 GATA1 GATA2 GATA3 GATA4 GATA5 GATA6 GATAD1 GATAD2A GATAD2B GFI1 GFI1B GLI1 GLI2 GLI3 GLI4 GLIS1 GLIS2 GLIS3 GTF3A GZF1 HELZ HERC2 HGS HIC1 HIC2 HINFP HIVEP1 HIVEP2 HIVEP3 HLTF HNF4A HNF4G HOMEZ IGHMBP2 IKBKG IKZF1 IKZF2 IKZF3 IKZF4 IKZF5 ING1 ING2 ING3 ING4 ING5 INO80B INSM2 INTS12 ISL1 ISL2 JADE1 JADE2 JADE3 JAZF1 KAT5 KAT6A KAT6B KAT7 KAT8 KCMF1 KDM1B KDM2A KDM2B KDM5A KDM5B KDM5C KDM5D KDM7A KLF1 KLF10 KLF11 KLF12 KLF13 KLF14 KLF15 KLF16 KLF17 KLF2 KLF3 KLF4 KLF5 KLF6 KLF7 KLF8 KLF9 KMT2A KMT2B KMT2C KMT2D KMT2E KRABD5 L3MBTL1 LASP1 LDB3 LHX1 LHX2 LHX3 LHX4 LHX5 LHX6 LHX8 LHX9 LIG3 LIMA1 LIMCH1 LIMD1 LIMD2 LIMK1 LIMK2 LIMS1 LIMS2 LIMS3 LIMS4 LIN28A LMCD1 LMO1 LMO2 LMO3 LMO4 LMO7 LMX1A LMX1B LNX1 LNX2 LONRF1 LONRF2 LONRF3 LPP LPXN LRSAM1 LTN1 LYAR MAP3K1 MAZ MBD1 MBNL1 MBNL2 MBNL3 MDM2 MDM4 MECOM MEX3A MEX3B MEX3C MEX3D MGRN1 MIB1 MIB2 MICAL1 MICAL2 MICAL3 MICALL1 MICALL2 MID1 MID2 MKRN1 MKRN2 MKRN3 MLLT10 MLLT6 MNAT1 MORC1 MORC2 MORC3 MORC4 MSL2 MSS51 MTA1 MTA2 MTA3 MTF2 MTMR3 MTMR4 MUL1 MYCBP2 MYLIP MYNN MYT1 MYT1L MZF1 NANOS1 NANOS2 NANOS3 NBR1 NEBL NEIL3 NEURL1 NEURL1B NEURL3 NFX1 NFXL1 NHLRC1 NOAZFP NPLOC4 NR0B1 NR0B2 NR1D1 NR1D2 NR1H2 NR1H3 NR1H4 NR1I2 NR1I3 NR2C1 NR2C2 NR2E1 NR2E3 NR2F1 NR2F2 NR2F6 NR3C1 NR3C2 NR4A1 NR4A2 NR4A3 NR5A1 NR5A2 NR6A1 NRAP NSD1 NSD2 NSD3 NSMCE1 NSMCE2 NUP153 OBI1 OSR1 OSR2 OVOL1 OVOL2 PARP1 PARP12 PATZ1 PCGF1 PCGF2 PCGF3 PCGF5 PCGF6 PCLO PDCD2 PDLIM1 PDLIM2 PDLIM3 PDLIM4 PDLIM5 PDLIM7 PDZRN3 PDZRN4 PEG3 PEX10 PEX2 PGR PHF1 PHF10 PHF11 PHF12 PHF13 PHF14 PHF19 PHF2 PHF20 PHF20L1 PHF21A PHF21B PHF23 PHF24 PHF3 PHF5A PHF6 PHF7 PHF8 PHRF1 PIAS1 PIAS2 PIAS3 PIAS4 PIKFYVE PJA1 PJA2 PLAG1 PLAGL1 PLAGL2 PLEKHF1 PLEKHF2 PML PPARA PPARD PPARG PRDM1 PRDM10 PRDM12 PRDM14 PRDM15 PRDM16 PRDM4 PRDM5 PRDM6 PRDM7 PRDM9 PRICKLE1 PRICKLE2 PRICKLE3 PRICKLE4 PRKN PRKRIP1 PRR3 PXN PYGO1 PYGO2 RAD18 RAG1 RANBP2 RAPSN RARA RARB RARG RBAK RBBP6 RBCK1 RBM10 RBM22 RBM26 RBM27 RBM4 RBM4B RBM5 RBSN RBX1 RC3H1 RC3H2 RCHY1 REPIN1 RERE RFFL RFPL1 RFPL2 RFPL3 RFPL4A RFPL4AL1 RFPL4B RFWD3 RING1 RLF RLIM RNF10 RNF103 RNF11 RNF111 RNF112 RNF113A RNF113B RNF114 RNF115 RNF121 RNF122 RNF123 RNF125 RNF126 RNF128 RNF13 RNF130 RNF133 RNF135 RNF138 RNF139 RNF14 RNF141 RNF144A RNF144B RNF145 RNF146 RNF148 RNF149 RNF150 RNF151 RNF152 RNF157 RNF166 RNF167 RNF168 RNF169 RNF17 RNF170 RNF175 RNF180 RNF181 RNF182 RNF183 RNF185 RNF186 RNF187 RNF19A RNF19B RNF2 RNF20 RNF207 RNF208 RNF212 RNF212B RNF213 RNF214 RNF215 RNF216 RNF217 RNF220 RNF222 RNF223 RNF224 RNF225 RNF227 RNF24 RNF25 RNF26 RNF31 RNF32 RNF34 RNF38 RNF39 RNF4 RNF40 RNF41 RNF43 RNF44 RNF5 RNF6 RNF7 RNF8 RNFT1 RNFT2 RORA RORB RORC RREB1 RSF1 RSPRY1 RTL3 RTL4 RTP1 RTP2 RTP3 RTP4 RTP5 RUFY1 RUFY2 RUFY3 RUFY4 RUNX1T1 RXRA RXRB RXRG RYBP SALL1 SALL2 SALL3 SALL4 SCAF11 SCAPER SCEL SCRT1 SCRT2 SF1 SH3RF1 SH3RF2 SH3RF3 SHARPIN SHPRH SIAH1 SIAH2 SMYD1 SMYD2 SMYD3 SMYD4 SMYD5 SNAI1 SNAI2 SNAI3 SP1 SP100 SP110 SP140 SP140L SP2 SP3 SP4 SP5 SP6 SP7 SP8 SP9 SQSTM1 SRSF7 ST18 SUZ12 SYVN1 TAB2 TAB3 TADA2B TAF15 TAF3 TCF19 TES TET1 TET3 TEX13A TGFB1I1 THAP1 THAP10 THAP11 THAP12 THAP2 THAP3 THAP4 THAP5 THAP6 THAP7 THAP8 THAP9 THRA THRB TOP3A TOPORS TRAF2 TRAF3 TRAF4 TRAF5 TRAF6 TRAF7 TRAIP TRIM10 TRIM11 TRIM13 TRIM15 TRIM17 TRIM2 TRIM21 TRIM22 TRIM23 TRIM24 TRIM25 TRIM26 TRIM27 TRIM28 TRIM3 TRIM31 TRIM32 TRIM33 TRIM34 TRIM35 TRIM36 TRIM37 TRIM38 TRIM39 TRIM4 TRIM40 TRIM41 TRIM42 TRIM43 TRIM43B TRIM44 TRIM45 TRIM46 TRIM47 TRIM48 TRIM49 TRIM49B TRIM49C TRIM49D1 TRIM49D2 TRIM5 TRIM50 TRIM51 TRIM52 TRIM54 TRIM55 TRIM56 TRIM58 TRIM59 TRIM6 TRIM60 TRIM61 TRIM62 TRIM63 TRIM64 TRIM64B TRIM64C TRIM65 TRIM66 TRIM67 TRIM68 TRIM69 TRIM7 TRIM71 TRIM72 TRIM73 TRIM74 TRIM75 TRIM77 TRIM8 TRIM9 TRIML1 TRIP4 TRIP6 TRPS1 TSHZ1 TSHZ2 TSHZ3 TTC3 TTF2 TUT4 TUT7 UBOX5 UHRF1 UHRF2 UNK UNKL USP19 UTRN VDR VEZF1 VPS11 VPS41 VPS8 WDFY1 WDFY2 WDFY3 WIZ WT1 WTIP XIAP XIRP2 YAF2 YY1 YY2 ZAR1 ZAR1L ZBED1 ZBED2 ZBED3 ZBED4 ZBED5 ZBED6 ZBTB1 ZBTB10 ZBTB11 ZBTB12 ZBTB14 ZBTB16 ZBTB17 ZBTB18 ZBTB2 ZBTB20 ZBTB21 ZBTB22 ZBTB24 ZBTB25 ZBTB26 ZBTB3 ZBTB32 ZBTB33 ZBTB34 ZBTB35 ZBTB37 ZBTB38 ZBTB39 ZBTB4 ZBTB40 ZBTB41 ZBTB42 ZBTB43 ZBTB44 ZBTB45 ZBTB46 ZBTB47 ZBTB48 ZBTB49 ZBTB5 ZBTB6 ZBTB7A ZBTB7B ZBTB7C ZBTB8A ZBTB8B ZBTB9 ZC2HC1A ZC2HC1B ZC2HC1C ZC3H10 ZC3H11A ZC3H11B ZC3H12A ZC3H12B ZC3H12C ZC3H12D ZC3H13 ZC3H14 ZC3H15 ZC3H18 ZC3H3 ZC3H4 ZC3H6 ZC3H7A ZC3H7B ZC3H8 ZC3HAV1 ZC3HAV1L ZC3HC1 ZC4H2 ZCCHC10 ZCCHC12 ZCCHC13 ZCCHC14 ZCCHC17 ZCCHC18 ZCCHC2 ZCCHC24 ZCCHC3 ZCCHC4 ZCCHC7 ZCCHC8 ZCCHC9 ZCRB1 ZCWPW1 ZCWPW2 ZDBF2 ZDHHC1 ZDHHC11 ZDHHC11B ZDHHC12 ZDHHC13 ZDHHC14 ZDHHC15 ZDHHC16 ZDHHC17 ZDHHC18 ZDHHC19 ZDHHC2 ZDHHC20 ZDHHC21 ZDHHC22 ZDHHC23 ZDHHC24 ZDHHC3 ZDHHC4 ZDHHC5 ZDHHC6 ZDHHC7 ZDHHC8 ZDHHC9 ZEB1 ZEB2 ZFAND1 ZFAND2A ZFAND2B ZFAND3 ZFAND4 ZFAND5 ZFAND6 ZFAT ZFC3H1 ZFHX2 ZFHX3 ZFHX4 ZFP1 ZFP14 ZFP2 ZFP28 ZFP3 ZFP30 ZFP36 ZFP36L1 ZFP36L2 ZFP37 ZFP41 ZFP42 ZFP57 ZFP62 ZFP64 ZFP69 ZFP69B ZFP82 ZFP90 ZFP91 ZFP92 ZFPM1 ZFPM2 ZFTRAF1 ZFX ZFY ZFYVE1 ZFYVE16 ZFYVE19 ZFYVE21 ZFYVE26 ZFYVE27 ZFYVE28 ZFYVE9 ZGLP1 ZGPAT ZGRF1 ZHX1 ZHX2 ZHX3 ZIC1 ZIC2 ZIC3 ZIC4 ZIC5 ZIK1 ZIM2 ZIM3 ZKSCAN1 ZKSCAN2 ZKSCAN3 ZKSCAN4 ZKSCAN5 ZKSCAN7 ZKSCAN8 ZMAT1 ZMAT2 ZMAT3 ZMAT4 ZMAT5 ZMIZ1 ZMIZ2 ZMYM1 ZMYM2 ZMYM3 ZMYM4 ZMYM5 ZMYM6 ZMYND10 ZMYND11 ZMYND12 ZMYND15 ZMYND19 ZMYND8 ZNF10 ZNF100 ZNF101 ZNF106 ZNF107 ZNF112 ZNF114 ZNF117 ZNF12 ZNF121 ZNF124 ZNF132 ZNF133 ZNF134 ZNF135 ZNF136 ZNF138 ZNF14 ZNF140 ZNF141 ZNF142 ZNF143 ZNF146 ZNF148 ZNF154 ZNF155 ZNF157 ZNF16 ZNF160 ZNF165 ZNF169 ZNF17 ZNF174 ZNF175 ZNF177 ZNF18 ZNF180 ZNF181 ZNF182 ZNF184 ZNF185 ZNF189 ZNF19 ZNF195 ZNF197 ZNF2 ZNF20 ZNF200 ZNF202 ZNF205 ZNF207 ZNF208 ZNF211 ZNF212 ZNF213 ZNF214 ZNF215 ZNF217 ZNF219 ZNF22 ZNF221 ZNF222 ZNF223 ZNF224 ZNF225 ZNF226 ZNF227 ZNF229 ZNF23 ZNF230 ZNF232 ZNF233 ZNF234 ZNF235 ZNF236 ZNF239 ZNF24 ZNF248 ZNF25 ZNF250 ZNF251 ZNF253 ZNF254 ZNF256 ZNF257 ZNF26 ZNF260 ZNF263 ZNF264 ZNF266 ZNF267 ZNF268 ZNF273 ZNF274 ZNF275 ZNF276 ZNF28 ZNF281 ZNF282 ZNF283 ZNF284 ZNF285 ZNF286A ZNF287 ZNF292 ZNF296 ZNF3 ZNF30 ZNF300 ZNF302 ZNF304 ZNF311 ZNF316 ZNF317 ZNF318 ZNF319 ZNF32 ZNF320 ZNF322 ZNF324 ZNF324B ZNF326 ZNF329 ZNF331 ZNF333 ZNF334 ZNF335 ZNF337 ZNF33A ZNF33B ZNF34 ZNF341 ZNF343 ZNF345 ZNF347 ZNF35 ZNF350 ZNF354A ZNF354B ZNF354C ZNF358 ZNF362 ZNF365 ZNF366 ZNF367 ZNF37A ZNF382 ZNF383 ZNF384 ZNF391 ZNF394 ZNF395 ZNF396 ZNF397 ZNF398 ZNF404 ZNF407 ZNF408 ZNF41 ZNF410 ZNF414 ZNF415 ZNF416 ZNF417 ZNF418 ZNF419 ZNF420 ZNF423 ZNF425 ZNF426 ZNF428 ZNF429 ZNF43 ZNF430 ZNF431 ZNF432 ZNF433 ZNF436 ZNF438 ZNF439 ZNF44 ZNF440 ZNF441 ZNF442 ZNF443 ZNF444 ZNF445 ZNF446 ZNF449 ZNF45 ZNF451 ZNF454 ZNF460 ZNF461 ZNF462 ZNF467 ZNF468 ZNF469 ZNF470 ZNF471 ZNF473 ZNF474 ZNF479 ZNF48 ZNF480 ZNF483 ZNF484 ZNF485 ZNF486 ZNF487 ZNF488 ZNF490 ZNF491 ZNF492 ZNF493 ZNF496 ZNF497 ZNF500 ZNF501 ZNF502 ZNF503 ZNF506 ZNF507 ZNF510 ZNF511 ZNF512 ZNF513 ZNF514 ZNF516 ZNF517 ZNF518A ZNF518B ZNF519 ZNF521 ZNF524 ZNF525 ZNF526 ZNF527 ZNF528 ZNF529 ZNF530 ZNF532 ZNF534 ZNF536 ZNF540 ZNF541 ZNF543 ZNF544 ZNF546 ZNF547 ZNF548 ZNF549 ZNF550 ZNF551 ZNF552 ZNF554 ZNF555 ZNF556 ZNF557 ZNF558 ZNF559 ZNF560 ZNF561 ZNF562 ZNF563 ZNF564 ZNF565 ZNF566 ZNF567 ZNF568 ZNF569 ZNF57 ZNF570 ZNF571 ZNF572 ZNF573 ZNF574 ZNF575 ZNF576 ZNF577 ZNF578 ZNF579 ZNF580 ZNF581 ZNF582 ZNF583 ZNF584 ZNF585A ZNF585B ZNF586 ZNF587 ZNF587B ZNF589 ZNF592 ZNF594 ZNF595 ZNF596 ZNF597 ZNF598 ZNF599 ZNF600 ZNF605 ZNF606 ZNF607 ZNF608 ZNF609 ZNF610 ZNF611 ZNF613 ZNF614 ZNF615 ZNF616 ZNF618 ZNF619 ZNF620 ZNF621 ZNF623 ZNF624 ZNF625 ZNF626 ZNF627 ZNF628 ZNF629 ZNF630 ZNF639 ZNF641 ZNF646 ZNF648 ZNF649 ZNF652 ZNF653 ZNF655 ZNF658 ZNF660 ZNF662 ZNF664 ZNF665 ZNF667 ZNF668 ZNF669 ZNF670 ZNF671 ZNF672 ZNF674 ZNF675 ZNF676 ZNF677 ZNF678 ZNF679 ZNF680 ZNF681 ZNF682 ZNF683 ZNF684 ZNF688 ZNF689 ZNF69 ZNF691 ZNF692 ZNF695 ZNF696 ZNF697 ZNF699 ZNF7 ZNF70 ZNF700 ZNF701 ZNF705A ZNF705B ZNF705D ZNF705G ZNF707 ZNF708 ZNF709 ZNF71 ZNF710 ZNF711 ZNF713 ZNF714 ZNF716 ZNF717 ZNF718 ZNF721 ZNF726 ZNF727 ZNF728 ZNF729 ZNF730 ZNF732 ZNF735 ZNF736 ZNF737 ZNF74 ZNF740 ZNF746 ZNF747 ZNF749 ZNF75A ZNF75D ZNF76 ZNF761 ZNF763 ZNF764 ZNF765 ZNF766 ZNF768 ZNF77 ZNF770 ZNF771 ZNF772 ZNF773 ZNF774 ZNF775 ZNF776 ZNF777 ZNF778 ZNF780A ZNF780B ZNF782 ZNF783 ZNF784 ZNF785 ZNF786 ZNF787 ZNF789 ZNF79 ZNF790 ZNF791 ZNF792 ZNF793 ZNF799 ZNF8 ZNF80 ZNF800 ZNF805 ZNF808 ZNF81 ZNF813 ZNF814 ZNF816 ZNF821 ZNF823 ZNF827 ZNF829 ZNF83 ZNF835 ZNF836 ZNF837 ZNF84 ZNF841 ZNF843 ZNF844 ZNF845 ZNF846 ZNF85 ZNF850 ZNF852 ZNF853 ZNF860 ZNF862 ZNF865 ZNF875 ZNF878 ZNF879 ZNF880 ZNF883 ZNF888 ZNF891 ZNF90 ZNF91 ZNF92 ZNF93 ZNF98 ZNF99 ZNHIT1 ZNHIT2 ZNHIT3 ZNHIT6 ZNRF1 ZNRF2 ZNRF3 ZNRF4 ZPR1 ZRANB1 ZRANB2 ZRANB3 ZRSR2 ZSCAN1 ZSCAN10 ZSCAN12 ZSCAN16 ZSCAN18 ZSCAN2 ZSCAN20 ZSCAN21 ZSCAN22 ZSCAN23 ZSCAN25 ZSCAN26 ZSCAN29 ZSCAN30 ZSCAN31 ZSCAN32 ZSCAN4 ZSCAN5A ZSCAN5B ZSCAN5C ZSCAN9 ZSWIM1 ZSWIM2 ZSWIM3 ZSWIM4 ZSWIM5 ZSWIM6 ZSWIM7 ZSWIM8 ZSWIM9 ZUP1 ZXDA ZXDB ZXDC ZYX ZZEF1 ZZZ3
Column: Table_1.XLSX-Table_S2-Unnamed_1
Caption: 268 para-tumor samples, and 54 adenomas for further analysis (See section “Materials and Methods,” **Supplementary Table 1**)  Click here for additional data file

Genes (371): ADNP2 AIRE AJUBA APLF ASH2L BCL11A BCL11B BCL6 BCL6B BIRC2 BIRC3 BNC1 BPTF BRF1 BRF2 BSN CAPN15 CBL CBLL2 CCNB1IP1 CNOT4 COP1 CREBBP CSRP1 DMD DNLZ DNMT1 DPF2 EGLN1 EGR2 ERI2 ESR1 ESRRA FANCL FEZF1 FEZF2 FGD1 FUS G2E3 GFI1 GLI1 GLIS3 GZF1 HINFP HIVEP1 HOMEZ IKZF1 IKZF2 IKZF3 IKZF4 IKZF5 ING2 INTS12 JADE1 JADE2 JADE3 KAT5 KAT6B KAT7 KAT8 KDM2A KDM2B KDM5B KDM7A KLF10 KLF11 KLF17 KLF5 KLF9 KMT2A KMT2C KMT2E L3MBTL1 LDB3 LIN28A LMO1 LMO2 LMO3 LMO7 LMX1A LMX1B LNX1 LNX2 LONRF3 MAP3K1 MARCHF10 MARCHF5 MARCHF7 MBNL1 MEX3A MEX3B MEX3C MEX3D MIB2 MICAL1 MORC1 MORC2 MORC3 MORC4 MSS51 MTA2 MUL1 MYT1 MZF1 NBR1 NEURL1 NR1D1 NR2C2 NR2F6 NR3C2 NR4A2 NR5A1 NR5A2 NR6A1 NSD1 NSD2 NSD3 NSMCE2 OBI1 OSR1 PARP12 PATZ1 PCGF5 PCGF6 PEX2 PHF20 PHF21B PHRF1 PIAS1 PIKFYVE PJA2 PPARA PRDM1 PRDM9 PRICKLE3 PRICKLE4 PRKN RANBP2 RBCK1 RBM26 RBM4B RBSN RC3H2 RCHY1 REPIN1 RERE RFPL4A RLIM RNF103 RNF112 RNF113B RNF114 RNF115 RNF144A RNF144B RNF17 RNF170 RNF19A RNF19B RNF207 RNF212B RNF220 RNF227 RNFT2 RSF1 RTL3 RTL4 RTP3 SALL1 SCAPER SF1 SH3RF1 SH3RF2 SH3RF3 SMYD5 SNAI2 SNAI3 SRSF7 ST18 TAB2 TAB3 TAF15 TET1 THAP1 THAP12 TOP3A TOPORS TRAF7 TRIM10 TRIM13 TRIM15 TRIM17 TRIM21 TRIM23 TRIM24 TRIM25 TRIM26 TRIM3 TRIM32 TRIM37 TRIM38 TRIM39 TRIM49 TRIM50 TRIM51 TRIM54 TRIM55 TRIM59 TRIM63 TRIM64 TRIM66 TRIM68 TRIM69 TRIM73 TRIM74 TRIM75 TRIM77 TRIM8 TSHZ1 TSHZ3 TUT4 TUT7 UNKL UTRN VEZF1 VPS8 WT1 XIRP2 ZBED1 ZBTB12 ZBTB14 ZBTB16 ZBTB18 ZBTB20 ZBTB21 ZBTB22 ZBTB24 ZBTB26 ZBTB43 ZBTB44 ZBTB45 ZBTB47 ZBTB48 ZBTB49 ZBTB6 ZBTB7A ZBTB7B ZBTB7C ZBTB8A ZC3H10 ZC3H11A ZC3H11B ZC3H12B ZC3H12D ZC3H13 ZC3H3 ZC3H4 ZC3H6 ZC3H8 ZC3HAV1L ZCCHC2 ZCCHC24 ZCCHC3 ZDHHC1 ZDHHC22 ZEB2 ZFAND3 ZFAND4 ZFAND6 ZFHX2 ZFHX3 ZFP57 ZFP64 ZFP69 ZFP69B ZFP82 ZFYVE1 ZFYVE26 ZFYVE9 ZGPAT ZGRF1 ZHX3 ZIC3 ZKSCAN2 ZKSCAN5 ZKSCAN8 ZMAT5 ZMIZ1 ZMYM2 ZMYM3 ZMYM4 ZMYM5 ZMYM6 ZMYND8 ZNF106 ZNF107 ZNF12 ZNF121 ZNF133 ZNF141 ZNF182 ZNF197 ZNF205 ZNF23 ZNF234 ZNF24 ZNF250 ZNF253 ZNF276 ZNF285 ZNF286A ZNF296 ZNF33B ZNF354A ZNF384 ZNF397 ZNF419 ZNF428 ZNF43 ZNF445 ZNF45 ZNF460 ZNF48 ZNF486 ZNF492 ZNF501 ZNF518A ZNF534 ZNF546 ZNF57 ZNF592 ZNF606 ZNF629 ZNF664 ZNF674 ZNF711 ZNF717 ZNF727 ZNF735 ZNF76 ZNF773 ZNF780B ZNF799 ZNF81 ZNF816 ZNF83 ZNF850 ZNF93 ZNF99 ZNHIT1 ZNHIT3 ZNHIT6 ZPR1 ZRANB2 ZRSR2 ZSCAN10 ZSCAN18 ZSCAN2 ZSCAN21 ZSCAN25 ZSCAN26 ZSCAN29 ZSCAN30 ZSCAN32 ZSCAN4 ZSCAN5C ZSCAN9 ZSWIM1 ZSWIM3 ZSWIM8 ZSWIM9
Column: Table_1.XLSX-Table_S2-Unnamed_4
Caption: 268 para-tumor samples, and 54 adenomas for further analysis (See section “Materials and Methods,” **Supplementary Table 1**)  Click here for additional data file

Genes (993): ABLIM1 ABLIM2 ABLIM3 ADNP ADNP2 AIRE AJUBA ANAPC11 ANKFY1 ANKIB1 ANKMY1 ANKMY2 ANKZF1 APLF ARIH1 ARIH2 ARK2C ASH2L BARD1 BAZ1B BAZ2B BCL11A BCL11B BCL6 BCL6B BIRC2 BIRC3 BIRC7 BNC1 BRAP BRCA1 BRD1 BRPF1 BRPF3 BSN CAPN15 CASZ1 CBFA2T2 CBFA2T3 CBLB CBLL1 CGRRF1 CHD3 CHD5 CHFR CNBP CNOT4 COP1 CRIP2 CRIP3 CSRP1 CSRP2 CTCF CXXC1 CXXC4 DBF4 DBF4B DCST1 DDX59 DEAF1 DIDO1 DNMT1 DPF2 DPF3 DTNB DTX1 DTX3 DTX3L DZIP3 E4F1 EEA1 EGR1 EGR2 EGR3 ERI2 ESR1 ESRRA ESRRG EWSR1 FANCL FBLIM1 FBXL19 FEZF1 FEZF2 FGD6 FHL3 FIZ1 FUS FYCO1 G2E3 GATA2 GATA3 GATA4 GATA5 GATAD1 GATAD2A GATAD2B GFI1 GLI1 GLI2 GLI3 GLIS1 GLIS2 HELZ HERC2 HGS HIC1 HINFP HIVEP1 HIVEP3 HLTF HNF4A HNF4G HOMEZ IGHMBP2 IKZF1 IKZF2 IKZF5 ING1 ING3 ING4 ING5 INO80B INSM2 INTS12 ISL1 ISL2 JADE1 JAZF1 KAT5 KAT6A KAT6B KAT7 KAT8 KDM2A KDM2B KDM5A KDM5B KLF1 KLF10 KLF11 KLF12 KLF14 KLF17 KLF3 KLF5 KLF6 KLF7 KMT2A KMT2B KMT2E KRABD5 L3MBTL1 LASP1 LDB3 LHX1 LHX3 LHX5 LHX8 LHX9 LIG3 LIMCH1 LIMD1 LIMS2 LIN28A LMCD1 LMO1 LMO2 LMO3 LMO4 LMX1A LMX1B LNX1 LONRF1 LPP LPXN LTN1 LYAR MAP3K1 MAZ MBNL1 MBNL2 MDM2 MDM4 MECOM MEX3A MEX3B MEX3C MGRN1 MIB1 MIB2 MICAL1 MICAL3 MICALL2 MKRN2 MKRN3 MLLT10 MLLT6 MNAT1 MORC1 MORC2 MORC3 MSL2 MTA1 MTA2 MTA3 MTF2 MUL1 MYCBP2 MYNN MYT1 MYT1L MZF1 NANOS2 NANOS3 NBR1 NEIL3 NEURL1 NEURL3 NFXL1 NHLRC1 NOAZFP NPLOC4 NR0B2 NR1D1 NR1H2 NR1H3 NR2C1 NR2E1 NR2E3 NR2F1 NR2F2 NR2F6 NR3C1 NR3C2 NR4A2 NR5A2 NSD1 NSD2 NSD3 NSMCE1 NSMCE2 NUP153 OBI1 OSR1 OSR2 OVOL1 OVOL2 PARP1 PCGF1 PCGF3 PCGF5 PCGF6 PCLO PDCD2 PDLIM1 PDLIM2 PDLIM3 PDLIM4 PDLIM5 PDLIM7 PDZRN3 PDZRN4 PEG3 PEX10 PEX2 PGR PHF1 PHF11 PHF12 PHF13 PHF14 PHF20 PHF20L1 PHF21B PHF23 PHF3 PHF5A PHF7 PHRF1 PIAS4 PIKFYVE PJA2 PLAGL1 PLEKHF1 PML PPARD PRDM1 PRDM10 PRDM14 PRDM15 PRDM16 PRDM4 PRDM5 PRDM6 PRDM9 PRICKLE1 PRICKLE2 PRICKLE4 PRKN PRKRIP1 PRR3 PXN PYGO1 RAG1 RAPSN RARA RARB RARG RBCK1 RBM22 RBM27 RBM4 RBM4B RBM5 RBSN RC3H1 RC3H2 RCHY1 REPIN1 RERE RFPL3 RFPL4B RFWD3 RING1 RLF RNF103 RNF11 RNF111 RNF112 RNF113B RNF114 RNF115 RNF121 RNF123 RNF125 RNF126 RNF13 RNF135 RNF138 RNF139 RNF14 RNF141 RNF144A RNF144B RNF146 RNF150 RNF152 RNF167 RNF169 RNF17 RNF175 RNF180 RNF181 RNF182 RNF185 RNF187 RNF19A RNF19B RNF2 RNF207 RNF212 RNF214 RNF215 RNF216 RNF217 RNF220 RNF25 RNF26 RNF31 RNF32 RNF34 RNF39 RNF4 RNF40 RNF41 RNF43 RNF44 RNF5 RNF6 RNF7 RNF8 RNFT1 RNFT2 RORA RREB1 RSF1 RSPRY1 RUFY1 RUFY2 RUNX1T1 RXRB RXRG SALL1 SALL3 SALL4 SCAF11 SCRT2 SF1 SH3RF2 SH3RF3 SHARPIN SHPRH SIAH2 SMYD2 SMYD3 SMYD5 SNAI1 SNAI2 SNAI3 SP1 SP2 SP3 SP5 SP6 SP8 SP9 SQSTM1 SRSF7 ST18 SYVN1 TADA2B TAF15 TAF3 TCF19 TES TET1 TGFB1I1 THAP1 THAP10 THAP11 THAP12 THAP2 THAP5 THAP6 THAP7 THAP8 THAP9 THRA THRB TOP3A TRAF3 TRAF4 TRAF5 TRAF6 TRAF7 TRAIP TRIM10 TRIM11 TRIM15 TRIM17 TRIM2 TRIM23 TRIM24 TRIM25 TRIM26 TRIM27 TRIM28 TRIM3 TRIM31 TRIM33 TRIM35 TRIM36 TRIM37 TRIM39 TRIM4 TRIM40 TRIM41 TRIM44 TRIM45 TRIM46 TRIM47 TRIM5 TRIM50 TRIM52 TRIM54 TRIM56 TRIM58 TRIM59 TRIM6 TRIM60 TRIM61 TRIM63 TRIM65 TRIM67 TRIM68 TRIM7 TRIM71 TRIM72 TRIM8 TRIM9 TRPS1 TSHZ3 TTC3 TTF2 UBOX5 UHRF1 UNK UNKL USP19 VDR VEZF1 VPS11 VPS41 VPS8 WIZ WT1 YAF2 ZAR1 ZAR1L ZBED3 ZBED5 ZBED6 ZBTB1 ZBTB11 ZBTB12 ZBTB14 ZBTB16 ZBTB21 ZBTB22 ZBTB25 ZBTB3 ZBTB35 ZBTB37 ZBTB38 ZBTB4 ZBTB40 ZBTB44 ZBTB45 ZBTB47 ZBTB48 ZBTB49 ZBTB7A ZBTB8B ZBTB9 ZC2HC1A ZC2HC1C ZC3H10 ZC3H11A ZC3H12A ZC3H12C ZC3H12D ZC3H13 ZC3H14 ZC3H15 ZC3H18 ZC3H3 ZC3H4 ZC3H6 ZC3H7B ZC3HAV1 ZC3HAV1L ZC3HC1 ZCCHC14 ZCCHC17 ZCCHC2 ZCCHC24 ZCCHC4 ZCCHC8 ZCCHC9 ZCRB1 ZCWPW1 ZCWPW2 ZDBF2 ZDHHC1 ZDHHC11 ZDHHC11B ZDHHC12 ZDHHC13 ZDHHC14 ZDHHC16 ZDHHC17 ZDHHC23 ZDHHC24 ZDHHC5 ZDHHC6 ZDHHC7 ZEB1 ZEB2 ZFAND1 ZFAND2A ZFAND2B ZFAND4 ZFAND6 ZFAT ZFC3H1 ZFHX2 ZFHX3 ZFHX4 ZFP14 ZFP2 ZFP28 ZFP3 ZFP30 ZFP36L1 ZFP36L2 ZFP41 ZFP42 ZFP57 ZFP64 ZFP69 ZFP69B ZFP82 ZFP90 ZFP91 ZFPM1 ZFPM2 ZFTRAF1 ZFYVE1 ZFYVE16 ZFYVE19 ZFYVE21 ZFYVE26 ZFYVE27 ZFYVE28 ZFYVE9 ZGLP1 ZGPAT ZGRF1 ZHX2 ZIC1 ZIC2 ZIC4 ZIC5 ZIK1 ZIM2 ZKSCAN1 ZKSCAN4 ZKSCAN5 ZKSCAN7 ZKSCAN8 ZMAT2 ZMAT3 ZMAT4 ZMAT5 ZMIZ1 ZMIZ2 ZMYM1 ZMYM6 ZMYND10 ZMYND11 ZMYND12 ZMYND15 ZMYND8 ZNF10 ZNF100 ZNF101 ZNF106 ZNF114 ZNF121 ZNF132 ZNF133 ZNF134 ZNF135 ZNF136 ZNF138 ZNF14 ZNF141 ZNF142 ZNF143 ZNF146 ZNF148 ZNF154 ZNF155 ZNF16 ZNF165 ZNF17 ZNF174 ZNF175 ZNF177 ZNF18 ZNF180 ZNF181 ZNF184 ZNF19 ZNF195 ZNF197 ZNF2 ZNF20 ZNF200 ZNF202 ZNF207 ZNF211 ZNF212 ZNF213 ZNF214 ZNF215 ZNF219 ZNF22 ZNF221 ZNF222 ZNF224 ZNF225 ZNF226 ZNF229 ZNF23 ZNF230 ZNF232 ZNF235 ZNF236 ZNF239 ZNF24 ZNF248 ZNF25 ZNF250 ZNF256 ZNF260 ZNF264 ZNF266 ZNF267 ZNF268 ZNF273 ZNF281 ZNF282 ZNF283 ZNF284 ZNF287 ZNF296 ZNF3 ZNF30 ZNF300 ZNF302 ZNF304 ZNF311 ZNF316 ZNF317 ZNF318 ZNF32 ZNF322 ZNF324B ZNF326 ZNF329 ZNF331 ZNF334 ZNF335 ZNF337 ZNF33A ZNF33B ZNF34 ZNF341 ZNF343 ZNF345 ZNF347 ZNF35 ZNF350 ZNF354C ZNF358 ZNF362 ZNF365 ZNF37A ZNF382 ZNF384 ZNF391 ZNF394 ZNF395 ZNF396 ZNF397 ZNF398 ZNF407 ZNF408 ZNF415 ZNF416 ZNF418 ZNF419 ZNF420 ZNF425 ZNF426 ZNF428 ZNF43 ZNF432 ZNF433 ZNF436 ZNF438 ZNF44 ZNF440 ZNF441 ZNF442 ZNF445 ZNF446 ZNF451 ZNF454 ZNF461 ZNF470 ZNF471 ZNF473 ZNF48 ZNF480 ZNF485 ZNF488 ZNF490 ZNF491 ZNF492 ZNF493 ZNF496 ZNF501 ZNF502 ZNF503 ZNF507 ZNF511 ZNF512 ZNF513 ZNF514 ZNF516 ZNF518A ZNF518B ZNF524 ZNF526 ZNF527 ZNF528 ZNF529 ZNF530 ZNF532 ZNF540 ZNF543 ZNF544 ZNF546 ZNF547 ZNF548 ZNF549 ZNF551 ZNF552 ZNF555 ZNF556 ZNF557 ZNF559 ZNF560 ZNF561 ZNF562 ZNF563 ZNF564 ZNF565 ZNF566 ZNF568 ZNF569 ZNF57 ZNF570 ZNF571 ZNF572 ZNF573 ZNF574 ZNF575 ZNF576 ZNF577 ZNF578 ZNF580 ZNF581 ZNF582 ZNF583 ZNF584 ZNF585A ZNF585B ZNF586 ZNF589 ZNF594 ZNF595 ZNF597 ZNF598 ZNF599 ZNF607 ZNF610 ZNF613 ZNF614 ZNF615 ZNF616 ZNF619 ZNF620 ZNF621 ZNF625 ZNF627 ZNF628 ZNF629 ZNF641 ZNF646 ZNF649 ZNF653 ZNF655 ZNF660 ZNF662 ZNF665 ZNF667 ZNF668 ZNF670 ZNF671 ZNF672 ZNF677 ZNF678 ZNF680 ZNF681 ZNF682 ZNF684 ZNF688 ZNF689 ZNF69 ZNF691 ZNF692 ZNF695 ZNF696 ZNF697 ZNF7 ZNF70 ZNF707 ZNF708 ZNF709 ZNF713 ZNF721 ZNF727 ZNF74 ZNF740 ZNF746 ZNF747 ZNF749 ZNF75A ZNF76 ZNF763 ZNF764 ZNF766 ZNF768 ZNF77 ZNF770 ZNF771 ZNF772 ZNF773 ZNF774 ZNF775 ZNF776 ZNF777 ZNF778 ZNF780A ZNF784 ZNF785 ZNF787 ZNF789 ZNF79 ZNF790 ZNF791 ZNF792 ZNF793 ZNF8 ZNF805 ZNF808 ZNF813 ZNF814 ZNF816 ZNF821 ZNF823 ZNF829 ZNF83 ZNF836 ZNF837 ZNF841 ZNF844 ZNF846 ZNF860 ZNF875 ZNF878 ZNF879 ZNF880 ZNF891 ZNF93 ZNHIT1 ZNHIT2 ZNHIT3 ZNHIT6 ZNRF2 ZPR1 ZRANB2 ZRANB3 ZSCAN1 ZSCAN10 ZSCAN12 ZSCAN16 ZSCAN18 ZSCAN2 ZSCAN20 ZSCAN21 ZSCAN23 ZSCAN25 ZSCAN29 ZSCAN30 ZSCAN31 ZSCAN32 ZSCAN5A ZSCAN9 ZSWIM1 ZSWIM2 ZSWIM3 ZSWIM4 ZSWIM5 ZSWIM7 ZXDC ZYX ZZEF1 ZZZ3
Column: Table_1.XLSX-Table_S14-Table_S14_The_overall_methylation_status_of_the_ZNF_genes_in_tumors_adenomas_and_controls
Caption: 268 para-tumor samples, and 54 adenomas for further analysis (See section “Materials and Methods,” **Supplementary Table 1**)  Click here for additional data file

Genes (8): ESR1 GATA5 SALL1 ZNF132 ZNF229 ZNF677 ZSCAN23 ZSWIM2
Column: Table_1.XLSX-Table_S17-Unnamed_1
Caption: 268 para-tumor samples, and 54 adenomas for further analysis (See section “Materials and Methods,” **Supplementary Table 1**)  Click here for additional data file

Paper: PMC8581662
